Gene lists read by software from the paper's tables and supplementary files (Rummagene). Names were converted to human gene symbols, whatever the organism studied; row order is not kept.

Genes (6): MED8, MED29, MED4, MED10, MED6, MED12
Column: healthcare-10-00170.nxml--Semester
Caption: rate of students in their second last semester (6th year, MED11) was only 13% (**Table 2**)  An overview of year progression for medical students at UiB. The table includes response rate for the specific year and distribution of each year in the study populationMED129 (8%)MED1013 (6%)MED817 (7%)MED6MED4MED2

Paper: PMC8775773
